Source: Rummagene, which extracts columns of genes from supplementary tables. Genes are given as human symbols even where the study used another organism, and not in the table's order.

Genes (45): CD160 AHR TCF7 CX3CR1 ZEB2 SELL FLT3LG TNFRSF25 NR3C2 PROK2 ITGAM GZMB ZNF683 TNFSF8 CD28 NKG7 ZBTB16 CCR7 LEF1 HK2 ADGRG1 LYN MYC ICOS GZMH FGFR1 CCR6 IL7R GZMK HAVCR2 CXCR1 CD300A SOCS3 CAMK4 SCML1 CCL4 ZEB1 IL23A CCL3 ITGA6 SPON2 CCR4 CD38 PRF1 CD40LG
Column: pnas.2623940123.sapp.pdf-1-gene

Genes (33): CCR5 NKG7 CCR6 EOMES ITGA4 SPON2 PROK2 ZEB2 CCL4 ITGA6 PRF1 CCR9 ZNF683 ADGRG1 GZMB CX3CR1 LAG3 CD38 IL18RAP RORC CCL5 CCR4 GZMH ASB2 SELL RRM2 GFI1 CDCA7 CD300A GNLY MAP3K8 KLRK1 NR3C2
Column: pnas.2623940123.sapp.pdf-2-gene

Genes (57): CD40LG AHR CD6 BIRC5 CD69 CAMK4 CCNB1 CD28 CCND2 BATF BTLA CCR9 CCR6 CD226 ALDOA CD27 CCR1 CASP10 CCR5 CD300A ADAM8 CD4 CD3E CD2 CBLB BCL2L11 BCL2L1 BAD CD40 ATM ADGRG1 BAK1 BIK CD244 CCR7 CD38 CCR2 CD5 CD3D CD160 CD44 BAX CASP1 AKT1 ASB2 CD247 BHLHE40 CCL3 BCL10 BRD4 BACH2 ADORA2A CCL5 CCL4 CCR4 APAF1 BCL6
Column: pnas.2623940123.sapp.pdf-3-gene; pnas.2623940123.sapp.pdf-9-gene; pnas.2623940123.sapp.pdf-15-gene; pnas.2623940123.sapp.pdf-21-gene

Genes (57): FGFR1 FOSL1 CD8A EOMES CXCR3 DNMT3A FLNA EGR2 CDK1 DUSP4 CXCL9 EHMT2 CD70 DNMT3B CXCR6 CXCR1 CXCL8 FOXO1 CXCR5 ENO1 CYLD FYN G0S2 E2F1 CTSW FOS CXCR4 FOXP2 CDC42 CDK6 FASLG FAS CTLA4 CD80 CST7 CD96 FADD CDKN1B ENTPD1 CD8B FLT3LG EZH2 CDCA7 FOXP1 CDKN2A DNMT1 CDKN1A DUSP2 FOSB CDKN2C CD86 CXCL2 CX3CR1 CDC20 DUSP1 CSF2 FOXP3
Column: pnas.2623940123.sapp.pdf-4-CD7; pnas.2623940123.sapp.pdf-10-CD7; pnas.2623940123.sapp.pdf-16-CD7; pnas.2623940123.sapp.pdf-22-CD7

Genes (57): GFI1 IL27RA HDAC2 IFNLR1 IL17A IFNGR1 IL32 IKZF2 IL13 IFNL1 IFIT3 IFNG GATA3 IL21R IL2RB IL2RA IL17F IL2 GZMK IKZF3 IFIT2 IL13RA1 IL33R IL6 IL4 IL5 HLA-DRA IFNAR1 ICOS GZMB IL17RA IL23R GZMH IL4R GNLY IL21 IL10RA IL18R1 IFNGR2 IL18RAP GZMM IL10 IL23A IL1A IL7 ID2 IDO1 IL1B IL12RB2 HK2 HAVCR2 IL15 IL12RB1 IL22 IL3 GZMA GRB2
Column: pnas.2623940123.sapp.pdf-5-GADS; pnas.2623940123.sapp.pdf-11-GADS; pnas.2623940123.sapp.pdf-17-GADS; pnas.2623940123.sapp.pdf-23-GADS

Genes (57): ITGA6 MYC ITGB1 ITGAL NFAT5 LDHB NT5E PDCD1 KLF2 ITGA3 LGALS1 LAT LYN ITGAM KMT2E LEF1 NFATC2 MAF ITK KLRB1 NFATC4 MCL1 ITGAD ITGB2 LAG3 LCK IL9R JAK2 JUN IL9 MKI67 KLRG1 JAK3 MAP3K8 KLRK1 LDHA IRF4 KMT2A JUNB PDK1 NOS2 NR3C2 KLRC1 ITGAE PFKP MTOR MAP3K14 KLRD1 MYB JAK1 ITGA4 NFKB1 NKG7 PDE3B ITCH NUSAP1 MCM4
Column: pnas.2623940123.sapp.pdf-6-IL7R; pnas.2623940123.sapp.pdf-12-IL7R; pnas.2623940123.sapp.pdf-18-IL7R; pnas.2623940123.sapp.pdf-24-IL7R

Genes (58): SOCS3 TGFB1 PRKCA PTEN S1PR1 TIGIT PROK2 PKM PRKCQ STAT4 STK11 SYTL3 RPS6KA5 PRKCH SCML1 SOCS1 PLK1 RORC SAP30 PTGDR2 SOCS5 PVRIG RUNX3 STAT2 REL PTPRC STAT6 PPP2R5C PRKAA1 PTGER2 BBC3 STAT5B RELB PIK3CA RACGAP1 SAMD3 SELL STAT5A PRF1 RRM2 PTPN6 SH2D1A RUNX1 STAT1 PRC1 RORA PLAT RAC1 SYK RELA PVR STAT3 SPON2 TBX21 PLCG1 SOS1 PRDM1 TCF7
Column: pnas.2623940123.sapp.pdf-7-PGAM1; pnas.2623940123.sapp.pdf-13-PGAM1; pnas.2623940123.sapp.pdf-19-PGAM1; pnas.2623940123.sapp.pdf-25-PGAM1

Genes (31): HPRT1 ACTB ZBP1 ZNF395 TNFSF8 ZNF683 TNFRSF18 TRAT1 TNFRSF11A B2M TPI1 ZEB1 TNFRSF4 UHRF1 XIAP TNFRSF1A XCL1 XAF1 ZEB2 ZBTB16 TRADD TNFRSF25 TNFSF10 ZHX2 TOX GAPDH ZAP70 RPLP0 TNFSF4 TNFRSF9 TRPS1
Column: pnas.2623940123.sapp.pdf-8-TNF; pnas.2623940123.sapp.pdf-14-TNF; pnas.2623940123.sapp.pdf-20-TNF; pnas.2623940123.sapp.pdf-26-TNF

Paper: PMC13797966
